Source: Rummagene, which extracts columns of genes from supplementary tables. Genes are given as human symbols even where the study used another organism, and not in the table's order.

Genes (26): AIFM1, AKAP4, BRCA2, CFL1, DCLK1, DDX53, GAGE7, HSPH1, IMPDH1, MAGEA1, MAGEA3, MAGEA4, PEBP1, PGAM1, PIM1, PSMC1, RASSF7, SDCCAG8, SOX2, TARDBP, TP53, TPI1, TTC14, UCHL1, UTP14A, ZNF768
Column: TCA-14-497-s002.xlsx-S2_Cutoff_of_TAAbs-Autoantibodies; TCA-14-497-s001.xlsx-Sheet1-Tumor_associated_antigen
Caption: collected including gender, age, smoking, stage, pathology, and driver gene alterations (Supporting Information Table **S1**)  Appendix S1. Supporting Information  Click here for additional data file

Genes (16): BRCA2, DDX53, GAGE7, HSPH1, IMPDH1, MAGEA1, MAGEA4, PGAM1, PIM1, PSMC1, RASSF7, SDCCAG8, TARDBP, TP53, UTP14A, ZNF768
Column: TCA-14-497-s002.xlsx-S4_TAAbs_to_compose_panels-Remaining_TAAbs_to_compose_predictive_panels
Caption: collected including gender, age, smoking, stage, pathology, and driver gene alterations (Supporting Information Table **S1**)  Appendix S1. Supporting Information  Click here for additional data file

Genes (25): AIFM1, AKAP4, BRCA2, CFL1, DCLK1, DDX53, GAGE7, HSPH1, IMPDH1, MAGEA1, MAGEA4, PEBP1, PGAM1, PIM1, PSMC1, RASSF7, SDCCAG8, SOX2, TARDBP, TP53, TPI1, TTC14, UCHL1, UTP14A, ZNF768
Column: TCA-14-497-s002.xlsx-S7_single_TAAb_to_predict_irAE-The_statistic_association_between_each_single_TAAb_and_the_occurence_of_irAE
Caption: collected including gender, age, smoking, stage, pathology, and driver gene alterations (Supporting Information Table **S1**)  Appendix S1. Supporting Information  Click here for additional data file

Paper: PMC9925345
